Gene lists read by software from the paper's tables and supplementary files (Rummagene). Names were converted to human gene symbols, whatever the organism studied; row order is not kept.

Genes (2462): A2M, AATF, ABAT, ABCA2, ABCA3, ABCA8, ABCC4, ABCC9, ABCD2, ABCG1, ABCG4, ABHD14B, ABLIM2, ABLIM3, ABRACL, ABRAXAS1, ABTB2, ABTB3, ACBD5, ACHE, ACKR1, ACOX1, ACP1, ACSBG1, ACSL1, ACSL6, ACSS1, ACTL6A, ACTL6B, ADA, ADA2, ADAM22, ADAMTS20, ADAMTS4, ADAMTS8, ADAMTSL1, ADAMTSL4, ADAP1, ADARB2, ADAT2, ADCY1, ADCY5, ADCY8, ADCYAP1R1, ADD2, ADGRA1, ADGRB1, ADGRB2, ADGRB3, ADGRG1, ADGRL1, ADGRV1, ADM, ADM5, ADORA1, ADRA1A, ADRA2A, AFAP1, AFF2, AFF3, AFMID, AGAP1, AGAP2, AGAP3, AGO4, AGT, AGTRAP, AHCY, AHRR, AJAP1, AJM1, AJUBA, AK1, AK2, AKAP11, AKAP6, AKR1C1, AKR1C2, AKR1C3, ALCAM, ALDH1A1, ALDH1B1, ALDH1L1, ALDH3B1, ALDH5A1, ALK, ALPL, ALYREF, AMER2, AMER3, AMIGO1, AMIGO2, ANK1, ANK2, ANK3, ANKFN1, ANKIB1, ANKRD12, ANKRD18A, ANKRD18B, ANKRD33B, ANKRD36C, ANKRD44, ANKRD46, ANKRD50, ANKRD55, ANKS1A, ANKS1B, ANKS6, ANLN, ANO2, ANO8, ANP32A, ANP32B, ANP32E, ANXA11, AOC2, AP3B1, APBA1, APBA2, APBB1, APC, APC2, APEX2, APLP1, APOBEC3C, APOL4, AQP4, ARAP2, ARFGEF3, ARHGAP10, ARHGAP11A, ARHGAP15, ARHGAP19, ARHGAP20, ARHGAP23, ARHGAP31, ARHGAP35, ARHGAP45, ARHGAP6, ARHGDIG, ARHGEF12, ARHGEF16, ARHGEF39, ARHGEF4, ARHGEF9, ARID3A, ARID3B, ARK2C, ARL10, ARL15, ARL4A, ARL8A, ARL9, ARNT2, ARPP21, ARRB1, ARSI, ART5, ASAH1, ASB8, ASCL1, ASF1B, ASH1L, ASIC1, ASIC2, ASPHD1, ASPHD2, ASXL3, ATAD2, ATAD5, ATAT1, ATCAY, ATF3, ATF7IP2, ATL1, ATOSA, ATP10B, ATP1A2, ATP1A3, ATP1B1, ATP1B2, ATP2B2, ATP2B3, ATP2B4, ATP6V0E2, ATP6V1A, ATP8A1, ATP8A2, ATP9A, ATXN1, AUNIP, AURKA, AURKB, B3GALT2, B3GAT1, B3GAT2, B3GNT4, B3GNT8, B4GALNT1, B4GALNT3, B4GAT1, BACE1, BACH2, BAG3, BAIAP2L1, BAIAP3, BAMBI, BASP1, BAZ1A, BBOX1, BCAM, BCAN, BCAT1, BCAT2, BCL11A, BCL11B, BCL2L12, BEAN1, BEND6, BHLHE22, BHLHE41, BICD1, BICDL1, BICRAL, BIRC5, BLCAP, BLM, BLTP1, BMAL1, BMERB1, BMP5, BMPR2, BOLA3, BORA, BRCA1, BRCA2, BRD10, BRINP1, BRIP1, BRSK1, BRSK2, BRWD1, BSN, BST2, BTBD8, BTNL9, BUB1, BUB1B, C11orf87, C11orf96, C14orf132, C18orf54, C1QL1, C1QL2, C1QL3, C1QTNF4, C20orf203, C20orf204, C20orf96, C21orf58, C22orf42, C2CD2, C2CD2L, C2orf72, C2orf80, C3orf70, C4A, C4B, C4orf50, C5orf34, C6orf132, CA10, CA12, CAB39L, CACNA1B, CACNA1C, CACNA1E, CACNA1G, CACNA1I, CACNA2D1, CACNA2D2, CACNA2D3, CACNA2D4, CACNB1, CACNB2, CACNB3, CACNG1, CACNG2, CACNG4, CACNG5, CACNG7, CACNG8, CAD, CADM2, CADM3, CADM4, CADPS, CALB2, CALML4, CALN1, CAMK1D, CAMK2A, CAMK2B, CAMK2G, CAMK2N1, CAMK2N2, CAMK4, CAMSAP1, CAMSAP3, CAPN14, CASK, CASKIN1, CASP6, CASP7, CASQ1, CASTOR2, CBARP, CBFA2T3, CBFB, CCDC122, CCDC136, CCDC150, CCDC152, CCDC160, CCDC170, CCDC18, CCDC184, CCDC3, CCDC33, CCDC34, CCDC69, CCDC77, CCDC85A, CCDC92B, CCDC9B, CCN1, CCN3, CCNA2, CCNB1, CCNB2, CCNE1, CCNF, CCPG1, CCSAP, CD200, CD24, CD36, CD55, CD74, CDC20, CDC25A, CDC25C, CDC42, CDC42EP4, CDC45, CDC6, CDC7, CDCA2, CDCA3, CDCA4, CDCA5, CDCA7, CDCA7L, CDCA8, CDH1, CDH12, CDH13, CDH22, CDH4, CDH6, CDH8, CDH9, CDK1, CDK2, CDK5R1, CDK5R2, CDKL2, CDKL5, CDKN2A, CDKN2D, CDKN3, CDS1, CDS2, CDT1, CELF3, CELF4, CELF5, CELSR3, CEMIP2, CEND1, CENPA, CENPE, CENPF, CENPH, CENPK, CENPM, CENPN, CENPU, CENPW, CEP128, CEP135, CEP152, CEP170, CEP55, CEP78, CEP85, CER1, CFAP107, CFAP20DC, CFAP95, CHAF1A, CHAF1B, CHCHD7, CHD3, CHD5, CHEK1, CHEK2, CHGA, CHGB, CHPF, CHRAC1, CHRM2, CHRM3, CHRM4, CHRNA4, CHRNB2, CHST1, CHST3, CHTF18, CILP, CIT, CKAP2, CKAP2L, CKS1B, CKS2, CLASP2, CLDN10, CLDN6, CLIC1, CLIP2, CLIP3, CLN6, CLSPN, CLSTN3, CLVS1, CLVS2, CLYBL, CMC1, CMIP, CMTM7, CNFN, CNGB1, CNIH3, CNN1, CNR1, CNTN1, CNTN5, CNTNAP4, CNTNAP5, COBL, COL17A1, COL18A1, COL21A1, COL2A1, COL4A6, COL9A1, COMMD4, CORO2B, CORO7, COXFA4L2, CPAMD8, CPE, CPEB2, CPEB3, CPEB4, CPLX1, CPLX2, CPNE4, CPNE5, CPS1, CPSF3, CPVL, CRABP1, CRABP2, CRACD, CRACR2B, CRB1, CREG2, CRHR2, CRMP1, CRYAB, CRYBA1, CRYBB1, CRYBG2, CSDC2, CSGALNACT1, CSMD1, CSMD3, CSPG5, CSRNP2, CSRNP3, CSRP1, CSRP2, CTF1, CTIF, CTNNA2, CTNNAL1, CTNND2, CTPS1, CTSC, CTSV, CTTNBP2, CX3CL1, CXADR, CXCL14, CXCL16, CYBA, CYGB, CYLD, CYP26A1, CYP27C1, CYP4X1, CYRIA, CYS1, CYYR1, DAB1, DACH2, DACT1, DACT3, DARS2, DAXX, DBF4, DBF4B, DCHS1, DCHS2, DCLK1, DCLK2, DCT, DCTPP1, DCX, DDAH1, DDIAS, DDN, DDR2, DDX11, DDX25, DDX50, DEAF1, DECR1, DEPDC1, DEPDC1B, DEPTOR, DERA, DGKI, DHFR, DIP2B, DIP2C, DIRAS1, DIRAS2, DISP2, DISP3, DKC1, DKK3, DLG2, DLG4, DLG5, DLGAP1, DLGAP2, DLGAP3, DLGAP5, DLK2, DLX1, DLX2, DLX5, DLX6, DMAC1, DMC1, DMKN, DMRTA1, DMRTA2, DMTN, DNA2, DNAH2, DNAJC2, DNAJC5, DNAJC6, DNAJC9, DNASE1L2, DNER, DNM1, DNM3, DOC2B, DOCK3, DOCK4, DOCK6, DOK4, DOK5, DOK6, DOP1A, DPCD, DPF3, DPP10, DPP6, DPPA4, DPYSL2, DPYSL3, DRP2, DSC2, DSC3, DSCAM, DSCAML1, DSCC1, DSN1, DSP, DTL, DTX1, DUSP1, DUSP26, DUSP4, DUSP8, DYNC1I1, DYNC2I2, DZIP1L, E2F2, E2F7, E2F8, EBF1, EBF3, EBF4, EBNA1BP2, ECEL1, ECHDC3, ECM2, ECT2, EDIL3, EEF1A2, EEF1B2, EFEMP1, EFNA1, EFNA4, EFNB3, EFS, EGF, EGR1, EGR3, EHBP1L1, EIF2S3, EIF4EBP1, ELAPOR1, ELAVL3, ELAVL4, ELF4, ELFN2, ELMO1, ELMOD1, EMB, EME1, EMID1, EMILIN3, EML3, EML5, EML6, EMX2, ENC1, ENHO, ENO2, ENOSF1, ENOX1, ENPP1, ENTPD2, ENTREP1, ENTREP3, ENY2, EPB41L1, EPB41L2, EPB41L4B, EPC1, EPHA10, EPHA3, EPHA5, EPHB1, EPHB2, EPHB4, ERAP2, ERBB4, ERC1, ERC2, ERCC6L, ERF, ERLIN1, ERO1B, ESPL1, ESYT1, ETFB, EVA1C, EVI5L, EXO1, EXOSC8, EXOSC9, EYA2, EZH2, F10, F3, FAAH, FABP3, FABP7, FAH, FAIM2, FAM107A, FAM110B, FAM111B, FAM117B, FAM131A, FAM131B, FAM161B, FAM168A, FAM171A2, FAM171B, FAM181B, FAM184A, FAM20C, FAM219A, FAM222A, FAM234B, FAM50B, FAM78B, FAM86B1, FANCA, FANCB, FANCD2, FANCG, FANCI, FAT4, FBL, FBLL1, FBLN5, FBN2, FBXL16, FBXL17, FBXO17, FBXO25, FBXO41, FBXO5, FBXW4, FCHO1, FCHSD2, FEN1, FEZ1, FEZF2, FGD3, FGF1, FGF11, FGF14, FGF19, FGF8, FHIP2A, FHOD1, FIBIN, FIGNL2, FIRRM, FKBP5, FLRT1, FLT4, FMN2, FMNL1, FNBP1L, FNDC4, FOS, FOSB, FOXI3, FOXM1, FOXN3, FOXO3, FOXO6, FOXP4, FRAT1, FRMD3, FRMPD3, FRMPD4, FRRS1L, FRY, FSCN2, FSTL4, FSTL5, FUCA2, FUT4, FUT7, FUT9, FXN, FXYD7, FZD2, GAB2, GABBR1, GABBR2, GABRA1, GABRA2, GABRA3, GABRA5, GABRB2, GABRB3, GABRG1, GABRG3, GABRR1, GAD1, GAD2, GALM, GALNT12, GALNT14, GALNT15, GALNT5, GALNT8, GALNT9, GALNTL6, GAP43, GAPDH, GAR1, GARNL3, GAS2L2, GASK1A, GBX2, GDAP1L1, GDF7, GDI1, GDPD1, GEN1, GFAP, GFOD1, GGCT, GINS1, GINS2, GINS3, GINS4, GJC1, GLB1L2, GLMP, GLRA2, GLRA3, GLYATL1, GMIP, GMNN, GMPS, GNAL, GNAO1, GNAZ, GNG2, GNG4, GNG5, GNG7, GNL2, GNL3, GNPTAB, GOLGA7B, GPATCH4, GPC1, GPC2, GPD1L, GPM6A, GPM6B, GPR12, GPR137B, GPR137C, GPR153, GPR155, GPR157, GPR158, GPR162, GPR179, GPR22, GPR26, GPR27, GPR45, GPR61, GPR85, GPRIN1, GPRIN3, GPX8, GRAMD1A, GRAMD1B, GREB1, GRIA1, GRIA2, GRIA3, GRIA4, GRID1, GRID2, GRIK1, GRIK2, GRIK3, GRIK4, GRIK5, GRIN1, GRIN2A, GRIN2B, GRIN2D, GRK4, GRK5, GRM1, GRM3, GRM4, GRM5, GRM7, GRTP1, GSG1L, GSTO1, GSTP1, GSX1, GTSE1, H2AC20, H2AX, H2AZ1, H2BC21, H2BC6, H2BC9, HAPLN2, HAS3, HASPIN, HAUS1, HAUS4, HAUS8, HCFC2, HCN1, HCN2, HCN4, HDAC1, HDAC4, HDC, HEATR5A, HEATR5B, HECTD4, HECW1, HELLS, HELT, HEPACAM, HERC1, HERC3, HERC6, HGFAC, HHIPL1, HIBCH, HID1, HIP1R, HJURP, HKDC1, HMGA1, HMGA2, HMGB2, HMGN2, HMGN5, HMMR, HMX3, HNRNPA1, HNRNPA1L3, HNRNPA2B1, HNRNPD, HNRNPH1, HNRNPM, HOPX, HOXA10, HPCAL1, HPCAL4, HPRT1, HRH1, HRK, HROB, HS3ST1, HS3ST5, HS6ST3, HSD11B1L, HSD17B2, HSF4, HSPA12A, HSPA1A, HSPB1, HTR5A, HTRA1, ICAM5, IDS, IER2, IFI44, IFI44L, IFIT2, IFIT3, IFITM10, IFITM2, IFT74, IGDCC3, IGF2BP1, IGF2BP3, IGFBP7, IGLON5, IGSF11, IGSF21, IGSF3, IGSF8, IGSF9B, IKBIP, IKZF1, IL1RAPL1, IL33, IMPA2, IMPDH2, INA, INAVA, INCENP, INHBB, INPP4A, INSYN1, INSYN2A, IQGAP3, IQSEC1, IQSEC2, IQSEC3, IRF2BPL, IRF3, IRX1, ISL1, ISLR2, ISYNA1, ITFG1, ITGA5, ITGA9, ITGB3BP, ITGB4, ITGB8, ITPR2, JAG2, JAK2, JAKMIP1, JAKMIP3, JMY, JPH3, JPH4, JPT2, JUNB, KALRN, KAT2B, KAZN, KBTBD11, KBTBD6, KBTBD7, KCNA2, KCNA3, KCNA5, KCNAB1, KCNB1, KCNC2, KCND2, KCND3, KCNF1, KCNH4, KCNH7, KCNH8, KCNIP1, KCNIP3, KCNIP4, KCNJ10, KCNJ3, KCNJ5, KCNJ6, KCNJ9, KCNK3, KCNK5, KCNK9, KCNMA1, KCNMB2, KCNN2, KCNN3, KCNQ2, KCNQ3, KCNS2, KCNS3, KCTD13, KCTD16, KCTD19, KCTD7, KCTD9, KDM4B, KDM6B, KHDRBS2, KIAA0232, KIAA0319, KIAA0513, KIAA1217, KIAA1549, KIAA1549L, KIDINS220, KIF11, KIF14, KIF15, KIF18A, KIF18B, KIF1A, KIF1B, KIF20A, KIF20B, KIF21A, KIF21B, KIF22, KIF23, KIF24, KIF26B, KIF2C, KIF3A, KIF3C, KIF4A, KIF5A, KIF5C, KIFAP3, KIFC1, KIFC2, KIRREL3, KLF12, KLF15, KLF4, KLF9, KLHDC8A, KLHDC8B, KLHL1, KLHL13, KLHL2, KLHL32, KLHL36, KMT2C, KNTC1, KPNA2, KRT19, KSR1, KSR2, L1CAM, LAMA1, LAMA2, LAMA4, LAMB3, LAP3, LBH, LCNL1, LDHD, LDLRAD4, LEF1, LGALS3BP, LGI2, LGI3, LHFPL3, LHFPL4, LHX1, LIFR, LIG1, LIMCH1, LIN28A, LIN28B, LIN7B, LINGO1, LINGO2, LIPG, LLGL2, LMAN1, LMBRD2, LMNB1, LMO1, LMTK3, LOC728743, LONRF2, LPAR6, LPIN3, LRATD1, LRCH2, LRFN2, LRFN5, LRIG1, LRP1, LRP1B, LRP4, LRP8, LRR1, LRRC3B, LRRC4B, LRRC4C, LRRC55, LRRC7, LRRC73, LRRC75A, LRRN2, LRRN3, LRRTM2, LRRTM3, LRRTM4, LRTM2, LSAMP, LSM11, LSM4, LSM6, LSR, LTA4H, LTBP3, LUZP2, LXN, LY6E, LY6G5C, LY6H, LYAR, LYNX1, LYSMD2, LYST, LZTS3, MACO1, MAD2L1, MADD, MAGEE1, MAGEL2, MAGI2, MAGOH, MAGOHB, MAMLD1, MAN1C1, MANEAL, MAP1LC3C, MAP2, MAP3K10, MAP3K19, MAP3K4, MAP3K9, MAP7D3, MAPK1IP1L, MAPK4, MAPK8, MAPK8IP1, MAPK8IP2, MAPRE2, MAPRE3, MAPT, MARCHF1, MARCHF3, MARCHF4, MARCHF9, MARK1, MARK4, MASP1, MAST1, MAST2, MAST4, MASTL, MAT2B, MATN3, MB21D2, MBNL3, MC4R, MCAM, MCC, MCF2L, MCF2L2, MCM10, MCM2, MCM3, MCM4, MCM5, MCM6, MCM7, MCM8, MDC1, MDGA1, MDGA2, MDK, ME3, MECOM, MEGF10, MEGF11, MEGF8, MEGF9, MEIS2, MEIS3, MELK, MESP1, METTL1, MFAP2, MFSD6, MGAT3, MGAT4C, MGAT5, MGAT5B, MGME1, MICAL3, MIDEAS, MINAR1, MIS18A, MIS18BP1, MIX23, MKI67, MKNK2, MLC1, MLLT11, MMD2, MMP15, MMP17, MMP24, MMP28, MMRN1, MMS22L, MND1, MNS1, MOAP1, MOB1A, MOV10, MOXD1, MPC1, MRE11, MROH1, MRPL11, MRPL22, MRPL51, MRPS15, MRPS27, MRPS9, MS4A6A, MSH6, MSTN, MT3, MTAP, MTBP, MTCL2, MTFR2, MTHFD1, MTMR4, MTMR7, MTMR9, MTSS1, MTSS2, MTURN, MTUS1, MTUS2, MUC12, MVB12B, MXD3, MXI1, MYB, MYBL1, MYBL2, MYCBP, MYCBP2, MYH7, MYO16, MYO18A, MYO19, MYO5A, MYORG, MYRF, MYT1, MYT1L, NACAD, NACC2, NALCN, NANOS1, NAP1L1, NAP1L3, NAPB, NASP, NAT16, NAV3, NBEA, NCAM1, NCAM2, NCAN, NCAPD2, NCAPG, NCAPG2, NCAPH, NCDN, NCKAP1, NCOA1, NCS1, NDC1, NDC80, NDFIP1, NDP, NDRG4, NDST3, NDUFAF8, NECAB1, NECAP1, NEDD4L, NEFH, NEGR1, NEIL3, NEK2, NEK3, NELL1, NEMP1, NET1, NEURL1, NEUROD2, NEUROD6, NEUROG1, NEUROG2, NEXMIF, NFASC, NFIA, NFIB, NFIX, NFKBIZ, NGEF, NIM1K, NIP7, NIPAL3, NKAIN2, NLGN4X, NLRC5, NME1, NME4, NMNAT2, NMRAL1, NMRK2, NMU, NOB1, NOC3L, NOL4, NOP16, NOP56, NOP58, NOTCH1, NOVA1, NPAS2, NPAS3, NPAS4, NPM1, NPM2, NPM3, NPPA, NPPB, NPR2, NPTX1, NPTX2, NPTXR, NPY1R, NR2C2, NR4A2, NR6A1, NRCAM, NREP, NRG2, NRG3, NRIP3, NRM, NRN1, NRP1, NRSN1, NRXN1, NRXN2, NRXN3, NSG1, NSG2, NSMCE4A, NSMF, NSUN7, NT5DC1, NT5DC3, NTM, NTRK2, NTRK3, NTS, NTSR1, NUAK2, NUDCD3, NUDT1, NUDT15, NUDT3, NUDT5, NUF2, NUP107, NUP210, NUP35, NUP37, NUP62CL, NUP85, NUPR1, NUSAP1, NUTF2, NWD1, NWD2, NXPH1, NXPH4, NYAP1, NYAP2, OAF, OCA2, OCIAD2, ODAD2, ODC1, OIP5, OLFM1, OLFM2, OLFM3, OLIG1, OMG, OPCML, OPHN1, OPN3, OPRL1, OPRM1, OPTN, OR1F1, ORC1, ORC6, OSBP2, OSBPL3, OTOF, OTP, OTUD7A, OTX2, P2RX7, PA2G4, PABIR2, PABPC1, PABPC1L, PACS2, PACSIN1, PAG1, PAICS, PAK3, PAK5, PALM, PALMD, PANX2, PAPPA, PAQR5, PARD3B, PARPBP, PAX8, PBK, PBX3, PCDH1, PCDH10, PCDH11X, PCDH11Y, PCDH17, PCDH19, PCDH8, PCDH9, PCDHA12, PCDHA2, PCDHA4, PCDHAC2, PCDHB8, PCDHGA10, PCDHGA11, PCDHGB4, PCDHGB6, PCLAF, PCNA, PCNX2, PCP4L1, PCSK1, PCSK1N, PCTP, PCYT1B, PDCD5, PDE1A, PDE1B, PDE2A, PDE3A, PDE3B, PDE4A, PDE4B, PDE4D, PDE4DIP, PDGFA, PDGFRA, PDGFRB, PDIK1L, PDLIM3, PDLIM7, PDZD2, PDZD4, PDZD7, PDZRN4, PEA15, PFAS, PFN1, PGAP1, PGM2L1, PHACTR1, PHACTR3, PHB1, PHEX, PHF19, PHF2, PHF21B, PHF24, PHLDA1, PHLDB2, PHYHD1, PHYHIP, PHYHIPL, PI15, PI16, PID1, PIERCE1, PIF1, PIK3CA, PIM1, PIMREG, PINK1, PIP4K2B, PITPNC1, PITPNM3, PJA2, PKD1, PKIA, PKMYT1, PKN3, PLA2G4C, PLAAT4, PLAGL1, PLAUR, PLCB2, PLCE1, PLCL1, PLCXD2, PLCXD3, PLD2, PLD5, PLEKHA2, PLEKHG5, PLEKHM3, PLIN2, PLK1, PLK4, PLP1, PLPP3, PLPPR1, PLPPR2, PLPPR3, PLPPR4, PLPPR5, PLSCR4, PLXDC1, PLXNA2, PLXNA3, PLXNA4, PLXNB3, PLXNC1, PMAIP1, PMFBP1, PMP2, PMP22, PNMA5, PNMA6F, PNMA8A, PNMA8B, PNN, PNP, PNPLA3, PNPLA4, PNPLA8, POC1A, PODN, PODXL, POLA1, POLA2, POLD1, POLD2, POLD3, POLE, POLE2, POLQ, POLR2L, POLR3K, PORCN, POU3F3, POU6F1, PPARA, PPAT, PPCDC, PPFIA2, PPFIA3, PPIA, PPID, PPIF, PPIH, PPM1K, PPM1L, PPP1R12B, PPP1R13B, PPP1R16B, PPP1R1B, PPP1R3F, PPP1R9B, PPP2R1B, PPP2R2B, PPP2R2C, PPP2R5B, PPP3CB, PRC1, PRDM12, PRDM4, PRDM8, PRDX4, PRDX6, PREX1, PRICKLE3, PRIM1, PRIM2, PRKACB, PRKAR2B, PRKCA, PRKCB, PRKCD, PRKCE, PRKCZ, PRNP, PROX1, PRPH, PRPS2, PRR11, PRR13, PRR5L, PRRT4, PRSS12, PRSS23, PRTG, PRUNE2, PSAP, PSD, PSD2, PSMC3IP, PSMG1, PSTPIP2, PTCHD1, PTGDS, PTGR1, PTN, PTPN2, PTPN5, PTPRM, PTPRN, PTPRN2, PTPRO, PTPRR, PTPRZ1, PTTG1, PUM3, PUS1, PUS7, PXYLP1, PYGM, QKI, QTRT2, RAB11FIP4, RAB13, RAB27B, RAB30, RAB31, RAB34, RAB38, RAB39B, RAB3A, RAB3C, RAB6A, RAB6B, RAB9B, RABGAP1L, RACGAP1, RACK1, RAD51, RAD51AP1, RAD54L, RAI2, RALGPS1, RALYL, RAN, RANBP1, RANBP3L, RAP1GAP2, RAP2A, RAPGEF4, RAPGEF5, RARRES2, RASD2, RASGEF1B, RASGEF1C, RASGRF1, RASGRP3, RASSF9, RBFOX1, RBFOX2, RBFOX3, RBMS3, RBMX, RBPMS, RBPMS2, RBSN, RCAN2, RCC1, RDH10, RDM1, REC8, RECQL4, REEP1, REEP4, RELL2, REPS2, RETREG1, RETREG2, REV3L, RFC2, RFC3, RFC4, RFC5, RFPL2, RFTN2, RFWD3, RGMB, RGS10, RGS17, RGS6, RGS7, RGS8, RHBDL3, RHOJ, RIMBP2, RIMKLA, RIMS1, RIMS3, RIMS4, RIN3, RIPOR2, RIT2, RMI2, RND1, RND3, RNF112, RNF157, RNF175, RNF19A, RNF24, RNF26, RNLS, ROBO1, ROBO2, RORA, RORB, RPA1, RPA2, RPA3, RPE65, RPF2, RPH3A, RPH3AL, RPL12, RPL22L1, RPL23A, RPL35, RPL41, RPL7A, RPL8, RPLP1, RPRM, RPS26, RPS3, RPS6, RPS6KA2, RPS6KL1, RPS7, RRAGD, RRM1, RRM2, RSL1D1, RSPO1, RTKN2, RTL6, RTN1, RTN2, RTN3, RTN4, RTP1, RUFY3, RUMY1, RUMY2, RUMY4, RUNDC3A, RUNDC3B, RUNX1T1, RUSC2, RUVBL1, RYR3, S100A13, S100A16, S100B, SAAL1, SACK1D, SACK1G, SACK1H, SAE1, SALL1, SALL3, SALL4, SAMD14, SAMD8, SAMHD1, SAPCD1, SAPCD2, SARAF, SARDH, SASS6, SBF1, SBF2, SBK1, SCAMP1, SCAMP5, SCD5, SCG2, SCG3, SCIN, SCML4, SCN1A, SCN2A, SCN2B, SCN3A, SCN3B, SCN4B, SCN5A, SCRG1, SCRT1, SCRT2, SCUBE2, SDC1, SDC3, SDC4, SDK1, SDSL, SEC11A, SEC14L6, SECISBP2L, SELENBP1, SELENOV, SEM1, SEMA3F, SEMA4A, SEMA5B, SEMA6C, SEMA6D, SEPTIN3, SEPTIN5, SEPTIN6, SERINC1, SERINC5, SERPINB6, SERPING1, SERPINI1, SERTAD4, SESTD1, SETBP1, SETD9, SEZ6, SEZ6L, SEZ6L2, SFMBT2, SFR1, SFRP4, SFRP5, SFXN2, SFXN3, SGCD, SGCG, SGIP1, SGO1, SGO2, SGSM1, SH3BP1, SH3BP5, SH3GL2, SH3GL3, SH3KBP1, SH3RF1, SH3RF2, SH3RF3, SHANK1, SHANK2, SHC4, SHCBP1, SHF, SHFL, SHISA2, SHISA4, SHISA7, SHISAL1, SHMT1, SHOX2, SHROOM2, SIAH3, SIM2, SIPA1, SIPA1L2, SIRT2, SIX4, SIX5, SKA1, SKA3, SKOR1, SKP2, SLA, SLAIN1, SLC12A5, SLC12A6, SLC13A4, SLC15A2, SLC16A9, SLC17A6, SLC1A1, SLC1A2, SLC1A3, SLC1A4, SLC1A5, SLC1A6, SLC22A17, SLC22A31, SLC24A2, SLC24A3, SLC25A13, SLC25A21, SLC25A42, SLC29A1, SLC2A4RG, SLC30A10, SLC30A2, SLC30A3, SLC32A1, SLC35E2B, SLC35F1, SLC35F4, SLC37A1, SLC37A4, SLC39A12, SLC40A1, SLC41A2, SLC43A3, SLC45A1, SLC45A3, SLC4A10, SLC4A3, SLC4A4, SLC4A8, SLC5A6, SLC6A1, SLC6A17, SLC6A6, SLC6A7, SLC6A9, SLC7A14, SLC8A2, SLC8A3, SLC9A6, SLC9A7, SLCO1C1, SLCO3A1, SLCO5A1, SLFN13, SLIRP, SLIT1, SLITRK1, SLITRK2, SLITRK3, SLITRK6, SMAD9, SMAP2, SMARCA2, SMARCD3, SMC4, SMCO3, SMIM1, SMIM10L2A, SMIM13, SMIM14, SMIM18, SMIM29, SMIM45, SMPD1, SMPD3, SNAP25, SNAP91, SNAPC1, SNCAIP, SNCB, SNN, SNPH, SNRK, SNRNP40, SNRNP48, SNRPA, SNRPB, SNRPD1, SNRPD2, SNRPD3, SNRPE, SNRPF, SNRPG, SNTG1, SNX32, SOBP, SOCS7, SORBS1, SORBS3, SORCS3, SOST, SOWAHA, SOX4, SOX8, SOX9, SP5, SP9, SPA17, SPAG5, SPARCL1, SPATA12, SPC24, SPC25, SPDL1, SPEG, SPIRE1, SPMAP2L, SPMIP1, SPMIP2, SPNS2, SPOCK2, SPOCK3, SPRED3, SPRN, SPRY4, SPTAN1, SPTB, SPTBN2, SPTBN4, SRCIN1, SRRM3, SRRM4, SRSF2, SRSF3, SRSF7, SS18L1, SSBP1, SSRP1, SST, SSTR1, SSUH2, ST6GAL2, ST8SIA1, ST8SIA2, ST8SIA4, ST8SIA5, STAC2, STIL, STING1, STK26, STK3, STK32B, STMN2, STMN4, STOML1, STOX2, STRA6, STUM, STX12, STX1A, STX1B, STX7, STXBP1, STXBP5, STXBP5L, SUCLG2, SULT1C2, SUN2, SUSD2, SUSD4, SUV39H1, SUV39H2, SV2A, SV2C, SVOP, SYBU, SYN1, SYN3, SYNE1, SYNGR1, SYNGR3, SYNJ1, SYNM, SYNPR, SYP, SYT1, SYT11, SYT13, SYT14, SYT16, SYT3, SYT4, SYT5, SYTL1, TACC3, TACR1, TAF9B, TAGLN3, TANC2, TAOK3, TAP1, TAPT1, TBC1D1, TBC1D12, TBC1D25, TBC1D30, TBC1D31, TC2N, TCEAL2, TCF7, TEAD2, TEAD4, TECPR1, TEDC2, TENM1, TENM2, TERF2IP, TERT, TESMIN, TET3, TFAP2A, TGIF2, TH, THEM4, THOC6, THRA, THRB, THSD4, THSD7A, THY1, TICRR, TIMCC, TIMELESS, TIMP2, TIPIN, TK1, TLCD1, TLCD3B, TLE2, TLE5, TLX3, TMA16, TMA7, TMCC1, TMCC2, TMCO6, TMEFF2, TMEM108, TMEM109, TMEM121B, TMEM130, TMEM151A, TMEM151B, TMEM176A, TMEM178B, TMEM196, TMEM209, TMEM229A, TMEM229B, TMEM243, TMEM266, TMEM271, TMEM35A, TMEM38A, TMEM51, TMEM59L, TMEM63B, TMEM63C, TMEM74B, TMEM86A, TMEM9B, TMIE, TMOD2, TMT1A, TMTC2, TMX4, TNC, TNFAIP8, TNFRSF13C, TNFRSF1B, TNIK, TNR, TNRC6C, TNS2, TOM1L2, TOMM34, TOMM5, TONSL, TOP2A, TOX2, TP53, TP53INP2, TPM2, TPPP, TPX2, TRAIP, TRANK1, TRAPPC9, TRHDE, TRIB2, TRIM2, TRIM23, TRIM45, TRIM46, TRIM47, TRIM48, TRIM59, TRIM67, TRIM71, TRIM9, TRIP10, TRIP13, TROAP, TSC22D3, TSGA10IP, TSHZ2, TSHZ3, TSLIG1, TSPAN11, TSPAN5, TSPAN7, TSPOAP1, TSPYL4, TSTD1, TTBK1, TTC12, TTC3, TTC9, TTC9B, TTF2, TTI1, TTK, TTN, TTYH3, TUBA1B, TUBA1C, TUBB2A, TUBB4A, TUBB4B, TXNDC16, TXNDC17, TYMS, TYW3, UBASH3B, UBE2C, UBE2H, UBE2QL1, UBE2S, UBE2T, UBE3D, UBL3, UBR3, UBXN8, UGT3A2, UHRF1, ULBP2, UNC13A, UNC5A, UNC79, UNG, UQCC5, USP2, USP32, UTS2, VAMP8, VASH1, VASH2, VAT1L, VCAM1, VEGFB, VGLL3, VIPR2, VLDLR, VPS13D, VPS26B, VRK1, VRK2, VSIG10, VSNL1, VSTM2A, VSTM2L, VSX1, VSX2, VWA5B2, VWC2, VWC2L, WDHD1, WDR44, WDR47, WDR62, WDR7, WDR72, WDR82, WFIKKN2, WIPF3, WNK2, WNT3A, WNT4, XKR4, XKR7, XKR8, XPR1, XRCC2, XRCC3, XRCC6, YBX3, YPEL2, YPEL3, ZBTB20, ZBTB4, ZBTB46, ZBTB47, ZBTB6, ZBTB7C, ZBTB8B, ZC3H12A, ZC3HAV1, ZCCHC12, ZCCHC9, ZDHHC12, ZDHHC22, ZER1, ZFP14, ZFP28, ZFP36, ZFP36L1, ZFYVE28, ZGRF1, ZIC5, ZMIZ1, ZNF181, ZNF185, ZNF215, ZNF25, ZNF367, ZNF436, ZNF484, ZNF510, ZNF536, ZNF540, ZNF555, ZNF600, ZNF624, ZNF627, ZNF697, ZNF699, ZNF713, ZNF726, ZNF732, ZNF804A, ZNF804B, ZNF81, ZNF821, ZNF843, ZNF850, ZNF853, ZNF90, ZSWIM8, ZWINT, ZYG11B
Column: Table_1.XLSX-DEGs_in_RSTS-List_of_DEGs_in_RSTS
Caption: Click here for additional data file

Paper: PMC8573106 (part 1 of 2)
